Paper: PMC11196305
Source: Rummagene, which extracts columns of genes from supplementary tables. Genes are given as human symbols even where the study used another organism, and not in the table's order.

Column: 10147_2024_Article_2533.nxml-Table_1-Gene_symbol
Genes (20): ALK, ATM, BRAF, BRCA1, BRCA2, BRIP1, CDK12, CHEK1, CHEK2, EGFR, ERBB2, FGFR2, FGFR3, IDH1, KIT, KRAS, NTRK1, PALB2, PIK3CA, RET
